Gene lists read by software from the paper's tables and supplementary files (Rummagene). Names were converted to human gene symbols, whatever the organism studied; row order is not kept.

Genes (601): ECHS1, CD63, CPVL, FASN, H2BC5, ANGPTL2, ACTA1, KRT18, MUC1, MAN1A1, GDI2, LMAN2, ISLR, S100A14, SAMM50, KRT78, TCP1, ITM2B, ARF6, CAPZB, GSTP1, GANAB, ACTA2, ATP1A3, BGN, GATM, MXRA8, CR1, H2BC26, CRYL1, ARHGEF10L, ACP2, LOC102724197, CNDP2, KRT3, PNP, TUBB2A, CD59, VMO1, LGALS3BP, WDR1, OLFM4, VTA1, IDH2, COL6A1, GAS6, KRT13, MMRN2, B2M, RRAS2, AMY1C, TUBA8, GLB1, H4C13, ANXA11, ABHD14B, C4A, GNB1, KRT8, NUTF2, POTEJ, EIF4A1, SLC12A3, TUBA1C, HSPA1B, PGK1, RAP1A, POTEI, GPRC5C, TUBB6, HBD, PGLS, H4C15, MASP2, ATP6V1H, UBA52, KRT76, GPD1, FBP2, SLC25A3, H2BC17, GPRC5B, TPP1, CST3, HSPG2, S100A6, AZGP1, BDH2, PPIC, RAB7A, EHD4, YWHAH, SGSH, PGD, MSN, UQCRC2, AGT, SLC12A1, ANXA7, KRT14, GNAI3, CLIC1, SPP1, COL15A1, APOE, UBA1, CMBL, H4C9, CXCL12, TUBB, ACTC1, UQCRC1, SLC25A4, QPCT, EEF1A1, GAPDH, CLEC3B, ARF1, H4C1, HSP90B1, CRYZ, ACTN1, GNB4, KLK1, YWHAZ, PIGR, S100A9, MIF, TF, CBR1, PHPT1, H2BC11, KRT10, ANXA6, CRYAB, VAT1, HSPB1, H2BC3, PPL, GNAI2, CHMP2A, RAB15, APOD, BLVRB, ORM2, PROM1, NCSTN, CPNE3, PFKL, ATRN, HSPD1, SERPINA1, PHGDH, COL18A1, NAPSA, ACY1, CTSA, MYO1C, PRDX5, THBS1, A2M, GC, KRT74, FCGBP, CHMP1B, YWHAE, SPRR3, SLC36A2, RAP1B, APOA1, PGM1, FUCA2, EIF4A2, PGAM1, UPK2, KRT12, TUBA3C, AHNAK, GSTA1, PHB2, AMY1B, C4B, NCCRP1, UMOD, LTA4H, FTCD, ATP5F1B, CANX, HPGD, HSP90AA1, ARPC2, P4HB, HLA-A, PGK2, LRG1, PCYOX1, GPRC5A, TUBB4B, HYAL1, ARF4, RAB21, RHOA, COX7A2, CFD, AMBP, TUBA1B, RBP4, GOT1, AMY1A, BROX, GNG12, VCP, H4C6, ATP1A1, FGL2, KRT4, SLC25A5, GNB2, IGLL5, HADHB, ANXA3, KRT75, TMPRSS2, APCS, FGB, RALB, SIAE, POTEF, KRT28, H2BC13, SERPINA4, AKR1B1, PGLYRP2, AKR1C3, KRT6A, COL6A3, YWHAG, AQP2, CDC42, HPX, VDAC2, C9, AMY2A, CPN2, ELANE, AOC1, HSPA9, ORM1, PCK1, UGP2, TUBB8, SYPL1, SERPINA6, H2BC21, SLC44A2, JUP, AQP1, PBLD, CLTCL1, APOC3, MYH9, ANXA1, PODXL, UPK1A, ARHGDIA, H4C5, MYH10, CALR, FLOT2, SERPING1, PEBP1, RPS3, KNG1, DDC, MME, CPM, C1RL, CTSC, XPNPEP2, MTHFD1, YWHAB, GLUD2, PLAU, CEL, CTSD, DPP7, KRT73, ACP3, CETP, H4C16, SLC25A6, ACTG2, ALDH1A1, ETFB, CTSG, H4C3, RHCG, CRNN, PPIB, KRT7, SDCBP, DCXR, SERPINA7, CUBN, ADH5, RAB2A, C3, CAPN7, HBB, GOT2, CCT7, CRYM, ACTG1, VTN, PSAP, ASAH1, NPEPPS, AKR1A1, GSTM3, ATP6V1A, BCAM, AHCY, PROCR, TUBA4A, NAGLU, SERPINB4, ATP1B1, RPS27A, H4C14, PLG, CLTC, ATP5F1A, RALA, ACE, CHMP4B, H2BC12, ENPEP, DDAH2, VDAC1, ATP1A2, AGRN, FGA, SHMT1, GSTA3, MPST, GDPD3, PFN1, SLC5A12, ITIH4, EEF1A2, H2BC18, MEGF8, GM2A, IQGAP1, KRT15, ROBO4, TKFC, SLC2A5, TUBB2B, SERPINB1, EGF, ALDH1L1, SCARB2, VPS4B, PRDX6, RAC1, SLC3A2, KRT77, ARSF, S100A8, LMNA, CP, EVPL, CCT6A, LGALS3, ARF3, CNP, CA1, PDZK1, ARSA, ACTN4, JCHAIN, FGG, PDCD6IP, SFN, DPEP1, SLC3A1, SMIM5, ACE2, TSG101, SUCLG2, A1BG, KRT6B, FUCA1, MVP, AHSG, DYNC1H1, ANXA4, BTD, EEF2, CD9, MPO, HBA1, H4C4, CFB, RAB5C, DNASE1, ATP6AP2, GNS, TTR, KRT6C, THY1, EZR, PGLYRP1, TUBB4A, NID1, KRT9, CTSH, HSPA6, DSTN, H4C8, TUBA3D, ASS1, HSP90AB1, IDH1, ANPEP, GNAS, CAP1, RNH1, PRDX1, PTGDS, AMY2B, MAN2A1, H4C11, LRP2, GUSB, PEPD, PLS3, SERPINF1, GSTK1, ACO2, PDCD6, MT-CO2, AKR7A3, AKR1C1, ALDH9A1, NDRG1, ANXA2, EPS8, KRT19, RAB35, BHMT2, H2BC9, MYH14, ACO1, HLA-DRA, SERPINA3, MDH1, LAP3, FAM151A, CSTB, ACAT1, EFEMP1, CFL1, HSPA1L, KRT17, RTN4RL2, CPQ, LAMP1, PCK2, CCT3, APOA4, GGH, TUBA1A, ALB, BBOX1, SERPINA5, ENO1, CAPG, H4C12, FBP1, PKM, F2, EHD3, ALDH6A1, EPS8L2, SLC44A4, CD14, GNA13, HBA2, ALDOB, SUSD2, TKT, HSPA1A, GPX3, SOD3, VASN, HSPA8, CA2, ZG16B, LDHA, PROM2, ABCB1, KRT71, CCT2, LTF, PRCP, ANXA5, LDHB, GNA11, ACTR3, H2BC14, ALDH4A1, ALDOA, KRT79, IST1, QSOX1, ABCB4, GSN, S100A16, PDIA3, TUBB3, SERPIND1, SORD, HSPA2, KHK, PROZ, CD44, SERPINB3, TUBA3E, C4B_2, CKB, RDX, CSPG4, GSTA2, ACTBL2, CHMP5, PLD3, PPIA, PHB1, CYBRD1, DSP, PRDX2, GAA, MGAM, DDAH1, ACADVL, HSPA5, GPI, VDAC3, YWHAQ, SERPINC1, TPI1, H4C2, POTEE, FTL, VPS4A, PPP2R1A, SMIM24, RAB14, KRT2, PRSS1, H2BC15, IGFALS, KRT16, FN1, NPHS2, PRSS8, HADHA, STOM, CD81, IGFBP7, KRT1, GGT1, CFI, ACTN2, HNRNPA2B1, CLU, RAB11B, ACTR2, UBB, DPP4, RAB10, UBC, RAB11A, LAMP2, TUFM, DPYS, ACTB, MYO6, HP, SECTM1, EHD1, GLUD1, KRT5, CAPN1, GRHPR, AKR7A2, HEXB, B4GALT1, BHMT
Column: 13195_2023_1324_MOESM7_ESM.xlsx-KNN-Unnamed_0; 13195_2023_1324_MOESM8_ESM.xlsx-AD-CN-Unnamed_0; 13195_2023_1324_MOESM8_ESM.xlsx-MCI-CN-Unnamed_0; 13195_2023_1324_MOESM8_ESM.xlsx-AD-MCI-Unnamed_0
Caption: at last, a total of 608 proteins were included for further analysis (Additional file **7**)  Additional file 7: Table S2. Identified urine proteins from enrolled patients. Sheet1. Raw data of all identified proteins. Sheet2. Included total of 608 proteins measured in more than half samples. The dataset was complemented using KNN methods

Paper: PMC10625308
